Paper: PMC12021929
Source: Rummagene, which extracts columns of genes from supplementary tables. Genes are given as human symbols even where the study used another organism, and not in the table's order.

Column: Table1.docx-0-E2F1
Genes (68): AGO3, AKT3, ALOX5, ANAPC16, AVPR1A, BCL2, BMI1, CCNA1, CDC26, CDK1, CDKN2B, CERS4, CXCL8, DDC, DNAJA3, EIF2AK1, ENO1, ERF, FH, FZR1, GNA12, GOT1, H1-1, H2AC14, H2AJ, H2BC12, H2BC3, H2BC9, H3C1, H3C15, H3C8, H4C14, H4C6, ID2, IFNG, IGFBP5, IGFBP7, INPP5D, LIMS1, MAP2K4, MAP4K4, MAPK11, MDM2, MIF, MRE11, NEK6, NMNAT2, OPA1, PKM, PNPT1, POT1, PRDM2, PRKCB, PTGDS, PTGIS, QPRT, RING1, RSL1D1, SCMH1, SGPP1, SLC1A2, SLC2A1, SMC6, TFDP1, TNRC6C, UBE2D1, ULK3, YPEL3

Column: Table1.docx-0-E2F3
Genes (67): AGO4, ALOX5AP, ANAPC2, ARG2, AVPR1B, BCL6, CABIN1, CCNA2, CDC27, CDK2, CGAS, DEGS1, E2F2, ECRG4, EDN1, EIF2AK4, ETS1, G6PD, GNA13, GOT2, H1-2, H2AC20, H2AX, H2AZ1, H2BC12L, H2BC13, H2BC4, H3C10, H3C2, H4C15, H4C8, IGF1R, IL1A, IL1R2, LEP, LMNA, LTA4H, MAP2K6, MAPK1, MAPK14, MDM4, ME1, NBN, NOX4, PARP1, PAWR, PRELP, PRKAA1, PTGER1, PTGS1, RAD50, RAD54B, RNF2, RPP38, RWDD1, SLC2A4, SMPD3, SOD1, SP1, TDO2, TERF2, TFCP2L1, TFDP2, TXN, UBE2E1, VASH1, ZKSCAN3

Column: Table1.docx-0-NF1
Genes (69): AADAT, ADCY3, ANAPC1, ANAPC4, BGLAP, BMAL1, CBX2, CCNE1, CDK4, CDK6, CHEK1, CISD2, CYSLTR1, EDNRA, EED, EEF1E1, ETS2, FOXO1, GAPDH, GLB1, H1-3, H2AC4, H2AZ2, H2BC14, H2BC26, H2BC5, H3C11, H3C3, H4C1, H4C2, H4C9, HELT, HLA-G, IL1B, IL6, ING2, KLF5, LRRK2, LTC4S, MAGEA2, MAP2K7, MAPK3, MAPK8, ME2, MINK1, MME, NFKB1, NPM1, PDCD4, PRKCD, PTGER2, PTGS2, RAD54L, RB1, RPS27A, S1PR1, SCO2, SERPINE1, SPHK1, SPI1, STAT3, TERT, TH, TINF2, TLR4, UBA52, UBE2S, WNT1, ZMIZ1

Column: Table1.docx-0-PTEN
Genes (68): ACMSD, ALOX12, ANAPC10, ANAPC5, ARK2C, ATM, BMPR1A, CBX4, CCNE2, CDKN1A, CDKN2C, CHEK2, COMP, EHMT1, ERCC1, EZH2, GBA1, GNAI1, H1-4, H2AC6, H2BC1, H2BC15, H2BC6, H3-3A, H3C12, H3C4, H4C11, H4C3, HAAO, HIRA, HK1, HMGA1, HYAL2, JUN, KAT5, KDSR, KMO, MAGEA2B, MAP3K3, MAPK7, MAPK9, MDH1, MNT, MSH2, NSMCE2, PDHA1, PHC1, PLA2G4A, PLA2R1, PRMT6, PTGER3, RBBP4, RPS6KA1, S1PR2, SIRT1, SIRT2, SPTLC1, SRF, SUZ12, TBXAS1, TNF, TNIK, TP53, TREX1, UBB, UBN1, WNT16, ZMPSTE24

Column: Table1.docx-0-ABI3
Genes (68): ACD, AFMID, ALOX15, ANAPC11, ANAPC7, ASAH1, ATR, BRCA2, CBX6, CCL27, CDC16, CDKN1B, CDKN2D, CITED2, COQ7, EHMT2, FBXO5, FOS, GHRHR, GNAQ, H1-5, H2AC7, H2BC10, H2BC17, H2BC7, H3-3B, H3C13, H3C6, H4C12, H4C4, HMGA2, ID1, IDE, IDO1, KAT6A, KDM6B, KYNU, LDHA, MAP2K1, MAP3K5, MAPKAPK2, MAPKAPK5, MDH2, MORC3, MSH6, MTOR, NUAK1, PDK1, PHC2, PLCB1, PLK2, PTGER4, RBBP7, RBL1, RPS6KA2, S1PR5, SEC63, SIRT3, SLC30A10, TBX2, TERF1, TNRC6A, TP63, UBC, UGCG, VENTX, WRN, ZNF277

Column: Table1.docx-0-ABL1
Genes (69): ADRA1A, AGO1, AHR, ALDOC, ALOX15B, ANAPC15, ASF1A, B2M, BRAF, CALR, CBX8, CDC23, CDKN2A, CEBPB, CERS2, CRYAB, CTC1, ELAVL1, EP400, FOXM1, GNA11, GNAS, H1-0, H2AB1, H2AC8, H2BC11, H2BC21, H2BC8, H3-4, H3C14, H3C7, H4C13, H4C5, HRAS, IDO2, IFNB1, INHBB, KIR2DL4, LMNB1, MAP2K3, MAPK10, MAPKAPK3, MARCHF5, MOV10, NAMPT, NEK4, NOS1, NR5A1, NUP62, PDP2, PGK1, PHC3, PML, PRKCA, PRXL2B, PTGES, RELA, ROMO1, RPS6KA3, SERP1, SGMS2, SIRT5, SMC5, TBX3, TERF2IP, TNRC6B, TWIST1, UBE2C, YBX1

Column: Table1.docx-2-Gene
Genes (20): ALOX5, EZH2, HYAL2, IDO1, IL1B, LMNB1, MAP4K4, PLA2G4A, PLK2, PRKCB, PTGER2, PTGER4, PTGS1, PTGS2, RPS6KA3, S1PR1, SGPP1, TBX3, TWIST1, VASH1
